Paper: PMC8594267
Source: Rummagene, which extracts columns of genes from supplementary tables. Genes are given as human symbols even where the study used another organism, and not in the table's order.

Column: Table_1.xlsx-Table_S2-Unnamed_1
Caption: Click here for additional data file
Genes (28): CD22 ABAT AICDA ADRM1 ACTN4 B3GAT1 ABCD1 GIPR CCL3L1 ABHD3 ACADM IL17A ADAMTS3 ASB2 ACP5 CREB5 BTN2A2 AKT3 AIM2 ATM AIF1 CCR2 CYP27A1 ACAP1 CBX6 CD70 ASGR2 ADAM28

Column: Table_1.xlsx-Table_S2-Unnamed_2
Caption: Click here for additional data file
Genes (27): AHNAK CD14 AHCYL1 CD72 IL17RA AXL CYBB SMCO4 AQP9 TBX21 APOL3 CFP CD180 CCL1 DDX55 CPA3 CDK5R1 CD101 C1QC CDA DAB2 ADAM12 AHSA1 BIRC3 CASP3 CSRP2 CCNA2

Column: Table_1.xlsx-Table_S2-Unnamed_3
Caption: Click here for additional data file
Genes (27): DYRK2 ASGR1 ARHGAP10 C5orf15 CDKN3 C2CD4A DAPK1 BRIP1 BST2 CMA1 ADAM8 CD109 CASQ1 CD2 BTN3A2 CLEC5A PDCD1 C1GALT1C1 NIBAN3 CAPG IRAG2 DDX17 ADCY9 ALDH1A2 CHST15 CD79B CCL14

Column: Table_1.xlsx-Table_S2-Unnamed_4
Caption: Click here for additional data file
Genes (28): C2CD4B C1orf54 CCL23 CNPY3 CCT6B ATP10D F13A1 CD86 CD300E S100A12 CCL20 BCL6 DLC1 FOXP3 CDH2 FOSB CLCN5 RPL37A CCL3L3 CTSG FCRL1 HIGD1A CD1D CDHR1 ALDH3A2 AHCYL2 BLK AQP3

Column: Table_1.xlsx-Table_S2-Unnamed_5
Caption: Click here for additional data file
Genes (28): CARD8 ALDH9A1 CCL4 CRTAM IDH3A NOTCH3 CD207 C3AR1 CD37 RRP12 CA2 DARS1 APOBEC3A PGGHG CNPY4 ITGA4 DCAF12 CCL26 FCER1G ALCAM UPK3A CD19 FCRL3 CXCR4 CD200 ENPP1 ARHGAP15 DNAJC12

Column: Table_1.xlsx-Table_S2-Unnamed_6
Caption: Click here for additional data file
Genes (28): FCER1A CCL5 IL3RA CSF2RA AKR7A3 CD3D CD83 ACTG1 MS4A1 FCGR3B DYNLL1 CREB1 FCRL5 CCL18 BMI1 DUSP6 B3GALNT1 CPM CD302 DOCK9 GPR183 FCGR2A CASP5 ALOX15 L1CAM DRC2 CD300LB CCR5

Column: Table_1.xlsx-Table_S2-Unnamed_7
Caption: Click here for additional data file
Genes (28): FCN1 CD209 ANXA5 CD160 BZW2 ATP5F1B BBS12 GPR137B CTSZ CCNB1 TNFRSF17 CD84 FCGR2B AMT EXOSC9 MAGED1 LIPA CNR1 FCRLA CD3E GPRC5C FGF7 MMP25 CRTC2 GNAI1 NR4A3 CEACAM3 FCRL4

Column: Table_1.xlsx-Table_S2-Unnamed_8
Caption: Click here for additional data file
Genes (26): MYC ARL1 NUCB2 IL17C FKBP4 CD63 FCGR3A HAL ATP6V1B2 ATP5MG BST1 FGF2 LAMP3 GRIN1 CNR2 CD33 EZH2 CRTC3 HDAC9 FTL CD55 ST3GAL6 CXCL1 CCR7 CD3G LRP1

Column: Table_1.xlsx-Table_S2-Unnamed_9
Caption: Click here for additional data file
Genes (28): RUNX2 GNG7 HSPA6 OFD1 HLA-DQA1 INKA2 LRRC42 CD69 CD151 IL17F COL4A1 CFL1 GDE1 GLUD1 HLA-E CD36 NRP2 CYTH1 DEPDC5 FERMT3 CFLAR ATIC DUSP2 GPR18 HDGFL2 CSF2 EIF1 ATP6V1A

Column: Table_1.xlsx-Table_S2-Unnamed_10
Caption: Click here for additional data file
Genes (28): KRT86 CEBPA GPSM3 HVCN1 BCL2L1 MICAL3 CD8A GM2A OSBPL1A IL34 ITGA9 KLRC1 PDE6C SORL1 ESCO2 EIF4A1 CMKLR1 IL17RC CYLD DAXX DAZAP2 FFAR2 CDK5 CD47 PORCN OGT MARCO ATP5F1A

Column: Table_1.xlsx-Table_S2-Unnamed_11
Caption: Click here for additional data file
Genes (28): IL17RE DAPP1 FUT4 DGKH RUBCN SPIB ETS1 CD48 SOX5 PDIA4 ADA2 MAK ELMO2 CTBS GUSB IL10RB NCOA4 IL18BP FPR1 CETN3 MMP12 PKD2L2 PSMC4 MLST8 C1QB CAPZA1 RNASE3 PDE4B

Column: Table_1.xlsx-Table_S2-Unnamed_12
Caption: Click here for additional data file
Genes (27): PHLDA1 SNURF CLEC10A IL1RN CD52 UPP1 EXO1 SERTAD2 STAT5A NCF1 MNDA NEFL ELMOD3 HLA-DOB ICAM2 S100A4 IL23A GPR65 DLL4 CXCR1 KLRF1 FPR2 FCRL6 IL4R FYN CSE1L LILRA5

Column: Table_1.xlsx-Table_S2-Unnamed_13
Caption: Click here for additional data file
Genes (26): FRAT2 FLT3LG IL32 CD53 EXOC6 ENTPD5 ILDR1 PLA2G4A HIVEP2 RDX ITGAL STEAP4 STAT5B NOL11 SPCS3 IL5RA SIGLEC8 IL21R MRC1 CLEC4A DPYD GLIPR1 PDGFRL GEMIN6 SIRPA LGALS1

Column: Table_1.xlsx-Table_S2-Unnamed_14
Caption: Click here for additional data file
Genes (28): GNLY KIR2DS1 PNOC CSF1R TLR9 GPR27 P2RY10 ITGAM MS4A6A ERBB3 LONRF3 IARS1 RRAGD RAB27B TMED2 METTL21A CD59 LAMP2 GSS MARCKSL1 MGAM GZMM SLC6A4 CCNA1 MAPK7 NTRK1 P2RY14 PTGS1

Column: Table_1.xlsx-Table_S2-Unnamed_15
Caption: Click here for additional data file
Genes (27): REPS1 SH2D6 GPT2 PARVG F11R RBMS3 RARA C5AR2 BTNL8 HAPLN3 KIR2DS2 CTSS LILRB5 KLHL7 TOGARAM2 ITK IFITM2 SP100 PELO ENG PTGS2 FCRL2 DACH1 CD6 TACSTD2 CEACAM8 MBP

Column: Table_1.xlsx-Table_S2-Unnamed_16
Caption: Click here for additional data file
Genes (26): FCAR PSAP INPP5F HLA-DMB DAPK2 RNF128 RNASE2 CXCR2 CD68 GZMA ITGB1 BACH2 SCG2 KIR2DS5 SYNM TNIP2 PLEK CLIC2 KLRG1 TXNIP KIF11 KRT80 RNF125 EGR3 NOS2 MMP15

Column: Table_1.xlsx-Table_S2-Unnamed_17
Caption: Click here for additional data file
Genes (26): TNFRSF10C ABCA1 PILRA ADGRE3 DPP4 RAB38 IGF1 CD7 HLA-DPA1 COX7A2L STAP1 SRA1 LAMC1 PRSS23 ITGB2 GZMH HSPA4 MS4A2 KNTC1 TMPRSS3 PNPLA6 PTGER2 CR2 CAVIN2 CYRIA SIGLEC1

Column: Table_1.xlsx-Table_S2-Unnamed_18
Caption: Click here for additional data file
Genes (23): ITGA2B NUF2 LCORL SIGLEC14 CREB3L4 TCL1A TNFRSF11A TAGAP TNFRSF6B FASLG GATA3 PLAU HSPB6 PTGIR CD96 BASP1 ABCB1 HLA-DPB1 TMBIM6 LRRC32 GZMK KLF5 PTGES2

Column: Table_1.xlsx-Table_S2-Unnamed_19
Caption: Click here for additional data file
Genes (23): LSP1 PRC1 GABARAP BIRC5 ZCCHC2 CSF1 ISM2 FCGR1A ST8SIA4 SIGLEC6 ADAMTS12 PQBP1 CFHR3 TOX4 TREM1 IL2RB IGSF6 IFI16 S100A8 AKNA CSF3R MC5R LMNB1

Column: Table_1.xlsx-Table_S2-Unnamed_20
Caption: Click here for additional data file
Genes (21): CHRM3 CSNK2A2 CDC25C PSAT1 TREML1 FN1 S100A9 SLC18A2 STAB1 UBA52 HK3 ANK1 MICA NDUFB9 ARHGAP25 ITIH2 TAL1 GPX1 LCK TEX264 LIME1

Column: Table_1.xlsx-Table_S2-Unnamed_21
Caption: Click here for additional data file
Genes (20): IKZF1 RHOA FSTL1 VNN1 CCL21 KRT23 MPZL1 NCAM1 LTK RGS1 CDC7 KDM4C MPL ANKRD22 PKM CSTA TFEC ULBP1 CLEC7A AMPD2

Column: Table_1.xlsx-Table_S2-Unnamed_22
Caption: Click here for additional data file
Genes (18): SFXN3 RTKN2 COL23A1 PROK2 NCR2 TIPIN CENPF KIR2DS4 B3GALT2 FES SLC25A37 CD27 FABP1 CSTB CLTB NFKBIA FUCA1 NKG7

Column: Table_1.xlsx-Table_S2-Unnamed_23
Caption: Click here for additional data file
Genes (18): FABP5 CD38 PIK3IP1 TNFSF14 SIRPG C1orf162 GBP3 KIRREL3 RALB NPL SETD7 CTPS1 CAMTA1 COL4A4 TPK1 SAMSN1 NRP1 CXCR6

Column: Table_1.xlsx-Table_S2-Unnamed_24
Caption: Click here for additional data file
Genes (17): DHFR PDCD1LG2 CTSD SELL FADD CLEC17A GLS2 CCR9 FZD2 UQCRB SIK1 COL5A3 SMAD4 TREML4 SDCBP RETNLB PTRH2

Column: Table_1.xlsx-Table_S2-Unnamed_25
Caption: Click here for additional data file
Genes (17): STX4 GASK1B TRIB2 VNN2 EVI5 FST TIMM13 GRB2 CLEC9A RNF141 CD40 PDCD6 DAB1 NFATC2IP USP9Y MFAP3L TRAT1

Column: Table_1.xlsx-Table_S2-Unnamed_26
Caption: Click here for additional data file
Genes (14): LST1 GSTA4 ZAP70 DLEU7 WIPF1 PTGDR2 MICB SEC14L1 HNMT GATA2 XPO6 TRADD MINPP1 PRDX1

Column: Table_1.xlsx-Table_S2-Unnamed_27
Caption: Click here for additional data file
Genes (13): SLC15A3 DOC2B RPS24 VIM IFT80 KIR2DL1 HELLS MSRB1 GMPR ZCRB1 BCL2 RAE1 CLEC4C

Column: Table_1.xlsx-Table_S2-Unnamed_28
Caption: Click here for additional data file
Genes (11): IL26 EMP3 CDC5L KIR2DL3 HDC XRCC6 CD4 EMP1 TNFAIP2 RAET1E RPS7

Column: Table_1.xlsx-Table_S2-Unnamed_29
Caption: Click here for additional data file
Genes (10): UBD HEY1 LAIR2 RPS9 NME8 SIGLEC7 F12 KIR3DL1 CD300LF FGF18

Column: Table_1.xlsx-Table_S2-Unnamed_30
Caption: Click here for additional data file
Genes (9): SIGLEC9 KIR3DL2 HOXA1 ACTR3 ABTB1 FUT5 DBNL FURIN FRMD4A

Column: Table_1.xlsx-Table_S2-Unnamed_31
Caption: Click here for additional data file
Genes (9): GAB3 CRYBB1 CCL13 FZR1 RAB1A HS2ST1 KLHL21 TYRO3 NCR1

Column: Table_1.xlsx-Table_S2-Unnamed_32
Caption: Click here for additional data file
Genes (7): FOSL1 SLA CHST12 HS3ST1 GATM PHRF1 HRH1

Column: Table_1.xlsx-Table_S2-Unnamed_33
Caption: Click here for additional data file
Genes (7): TSLP GFPT2 BCL11B IGFBP5 WNT5B CLIC3 HLA-DQA2

Column: Table_1.xlsx-Table_S2-Unnamed_34
Caption: Click here for additional data file
Genes (6): SIGLEC5 GPR25 CDH3 KANK2 IVNS1ABP SLC7A7

Column: Table_1.xlsx-Table_S2-Unnamed_35
Caption: Click here for additional data file
Genes (6): KIR2DL2 MYL6B SLAMF9 GREM2 LDB3 SPP1
